Gene lists read by software from the paper's tables and supplementary files (Rummagene). Names were converted to human gene symbols, whatever the organism studied; row order is not kept.

Genes (8): C2, C3, C4A, C6, C7, CD1A, CD4, SLC25A5
Column: oncotarget-09-4475.nxml--Days_post-inoculation_DPI
Caption: A standard curve was established as previously described by Yang [17]. The linear correlation (R**2**)  Viral load of HEV RNA in rabbits’ ovaries at different time point28 dpiT2T3T4Control groupC2C3C448 dpiT6T7T8C6C7C8

Paper: PMC5796988
